Source: Rummagene, which extracts columns of genes from supplementary tables. Genes are given as human symbols even where the study used another organism, and not in the table's order.

Genes (12): SLC10A1, CYP7B1, ABCB11, CYP19A1, NR3C1, CYP8B1, FASN, CYP27A1, HMGCR, SCD, CYP7A1, NR1H4
Column: DataSheet1.pdf-0-mRNA
Caption: Click here for additional data file

Genes (9): RXRA, FASN, NR3C1, HMGCR, TNF, PPARA, CYP19A1, NR1H3, PPARG
Column: DataSheet1.pdf-2-Name
Caption: Click here for additional data file

Paper: PMC9581278
